Paper: PMC7653070
Source: Rummagene, which extracts columns of genes from supplementary tables. Genes are given as human symbols even where the study used another organism, and not in the table's order.

Column: main.nxml--Targets_Regulators
Caption: and apoptosis. Most importantly, P53 and SLC2A1 were direct targets of these miRNAs [73]. **Table 2**  List of down-regulated miRNAs in HNSCC-DHFR, KRASBMI1MTMR3, IGF1R, mTOR, SMARCA5MTMR3ZEB2 and CTNNB1IGF1RRIG-IBCL2, HMGA2, MYC, HRAS, and KRASMMP7MMP13MDM2, Sirt1P53 pathwayCell cycleBcl2BMI-1, BAG-2, BAX, H3f3b, Paip2phosphoinositide-dependent protein kinase-1ARHGAP5cyclin D2PIM1 and EP300TRIM14IGF-1RCCR7ATF3CDK4/6PAK1Nanog/Oct4HMGA2, CCND2, IGF1R, and IGF2BP2/Lin28b as regulator of let-7EZH2, CCND2ITGA3, PXNRhoC, FAK, Src and Erk(1/2)LAMC2 and ITGA6Wnt-7bRUNX2CD44 v3PTGS2 (COX2)MAP2K4SP1CXCR4FGFR2ZEB1 or ZEB2KLF5SLC7A11AKT1YAP1Bmi-1SEMA6APIK3CAZEB1ABCG2/ERCC1CCL2 and IL-8FOXC1FZD7Wnt10bILK, TGF-β1 and Smad2/3CD147HDAC9FAPIGF-IRSox2SIX1HOXA9HOXB7MTDHc-Myc, TRL4, TLR6, TLR8 and TLR9Bmi1Bmi1 and ADAM10Glut1CD44FSCN1DDR1/ANK1HOXA1PDGF-AEZH2vimentin
Genes (38): AKT1, ARHGAP5, ATF3, BMI1, BSG, CCR7, CD44, CXCR4, EZH2, FAP, FGFR2, FOXC1, FSCN1, FZD7, HDAC9, HOXA1, HOXA9, HOXB7, IGF1R, KLF5, MAP2K4, MMP13, MMP7, MTDH, MTMR3, PAK1, PDGFA, PIK3CA, RIGI, RUNX2, SEMA6A, SIX1, SLC7A11, SP1, TRIM14, VIM, YAP1, ZEB1
